Paper: PMC10286176
Source: Rummagene, which extracts columns of genes from supplementary tables. Genes are given as human symbols even where the study used another organism, and not in the table's order.

Column: sj-docx-1-tct-10.1177_15330338231182208.docx-0-Gene; 10.1177_15330338231182208.pdf-5-Unnamed_0
Caption: sj-docx-1-tct-10.1177_15330338231182208 - Supplemental material for Analysis of the Prognosis Prediction Ability of a Necroptosis-Related Gene Signature and its Relationship With the Hepatocellular Carcinoma Immune Microenvironment Using Bioinformatics Analysis and Experimental Validation  Click here for additional data file
Genes (17): MLKL, PGAM5, EZH2, TRAF2, NR2C2, ZBP1, CXCL1, TNFRSF1A, TLR2, TLR3, USP22, ALDH2, RIPK1, NDRG2, TLR4, HMGB1, RIPK3
